Paper: PMC10987549 (part 13 of 13)
Gene lists read by software from the paper's tables and supplementary files (Rummagene). Names were converted to human gene symbols, whatever the organism studied; row order is not kept.

Column: 41467_2024_46540_MOESM10_ESM.xlsx-Sheet1-gene
Genes (618): NDUFB6 SUMO2 SNAPIN PNKD ZBED2 RILPL2 TRAPPC4 PSMA3 PTGER4 KCNN4 ITM2A SERP1 CDC42 CCDC28A SHMT2 BLM POLR3K SOD1 IGFLR1 CMTM3 COMMD3 TNF PRDX1 CRTAM CALML3 IL22 CSF2 MBP TTC39C NDUFA2 MGST3 TNFRSF1B PKM HSPE1 HMGB3 ELOVL1 GAPDH PGK1 MTHFD2 ATP5PD ATP5F1D SH3BGRL3 LAMTOR5 BTG3 TMEM160 YWHAH POLR2G C12orf57 JUNB DUSP4 ADRM1 AP2S1 CIAO2B TNFRSF9 PFDN5 DGUOK PRDX6 SBSN PSMB1 MYG1 SNRPG TMSB10 TPM4 NDUFS8 NDUFA12 C14orf119 SEC61B EIF3E TMEM59 LSM6 DECR1 ALOX5AP NDUFA13 APP PRRC2B FSAF1 CXCR4 PIM1 FOSB TIMM13 H3-3B RHBDD2 AHI1 C11orf98 TESC S100A4 ATP5F1C PDE7B MYL12A DPY30 STRAP TNFRSF4 UQCRFS1 TNFSF10 ATP5MC2 GADD45G LAPTM4A BUD31 SRP9 VBP1 HAUS1 HLA-DQB1 SLC75A1 NT5C CAST POLR2K SELENOW HSPA1A MDH1 CHURC1 RCSD1 COTL1 STMN1 TMEM167A HMGB1 IL32 EDF1 B2M ACAP2 ARPC5 VPS28 TXNIP NCOR1 MRPL41 FIS1 CD7 GABARAP UQCRH DUSP1 H2AZ1 ATP6V1F PARK7 ILK TSFM ATP5PB ACTG1 PNPLA2 ATF3 ZFP36L2 UBLCP1 MRPS35 S100A6 RNF187 SF3B2 SH2D1A OSTF1 IL26 PTMS DENND1B COPZ1 CNIH1 RBM8A PLAAT3 SRRM2 PDCD10 MT1X PRF1 LAMP1 RRP1B GLRX C19orf53 CD63 AREG TPM3 COX6B1 RELB EIF3K GLUD1 IKZF1 NDFIP1 TPI1 COX5A TXNDC17 GTF3A FDX1 GRB2 HIKESHI MORF4L1 WDR83OS RAB11A IFITM3 CALML5 ARPC4 FASLG SLA RANBP1 KDSR ESD MZT2B CAPZA1 CCSER2 ANXA7 SCP2 CUTA TIMM17A MYL6 SLBP NME3 CD3D DPP7 NDUFA6 CD82 OCIAD2 ATP6V0B TNFAIP8 TENT5C BUB3 TIMM17B NICOL1 KXD1 SLC2A3 PTPN6 TMED9 IAH1 GZMA KLF6 SARAF IL6ST RNF7 COX8A TWF2 KLRB1 ATP5MC3 SRP14 OCIAD1 GUK1 METTL9 BACC1 SELL POMP ARL6IP1 COMTD1 DIAPH1 CNIH4 DCTN3 FAAP20 CSTB MRPS6 TMEM273 DERL1 ARL3 RPA3 MT1E CCDC25 SKP1 CRTAP PSIP1 SLC4A2 COA3 RAN PLIN3 GMFG PSMA4 CCDC124 STUB1 EHD4 OAZ1 LDHA CYC1 LGALS3 POLR2I TRIM59 TMSB4X EGR1 COX4I1 SPCS1 SUB1 RB1 RGCC LRRFIP2 GNLY SSBP1 CORO1B LSM5 HLA-DMA SNX6 ZYX H2AZ2 MCL1 SAR1B CCDC85B KTN1 NFKBIZ MYH9 NDUFS5 ARPC3 CIAPIN1 GLIPR1 PPIA CFL1 ANXA11 FTH1 TMEM18 CLIC1 TMEM126A CAVIN3 PSMB4 SUMO1 NEDD8 SAP18 SUCLG1 IFITM2 NENF CHMP4A HLA-DRA ERH SEC11A TOMM5 TMX4 MRPL20 CST7 KDELR2 EIF6 PCBP2 H3-3A MRPS12 NFATC2 MRPS21 R3HDM4 NDUFA11 ATP6V0E1 ARMCX6 EMP3 TMEM106C ATP1A1 LGALS1 SF3B6 CCT2 SMCHD1 POLR2E CDC123 PFKFB3 PSMB8 FOS LRRFIP1 TAF9 CALM2 TMEM50A FBXO32 PSMD7 FAM174C ARF5 RAC1 CD53 BLVRA S100A10 PDLIM4 TSC22D3 P4HB RSL24D1 S100A11 TRAPPC1 GSTO1 THYN1 MORF4L2 SCAND1 GPR174 SPRR1B SNRNP35 SELENOH RBM17 COX7A2L BANF1 JAML CYSTM1 MTLN UBE2A AKR1A1 DYNLL1 ARL6IP5 IDH2 TRNAU1AP CD247 PPM1G NINJ1 ANP32B PHF5A CHCHD10 NR3C1 RNPS1 TMEM107 ELAVL1 ADAM19 ABRACL SARNP RAB5IF NDUFB2 CENPX BAG1 SEC61G RTRAF NDUFAF8 WSB1 SELENOT SIT1 ATP5PF ATP6V1G1 CLEC2B TIPARP CD151 XBP1 SERF2 CD2 POLR2L JAK1 GPSM3 GEM OSTC CAPG MAP1LC3B SMS NDFIP2 JUND SLC25A39 PSMG2 DRC9 ID3 YBX1 UBE2L3 ETHE1 KRT7 SNRPE HLA-B GTF2A2 PHPT1 CCL1 PDIA3 SUPT4H1 SNRPD1 NFE2L2 CLTB SH2D2A DDT RALGAPA1 RHOA TBCA RBX1 WDR54 CD9 URM1 DAD1 MYL12B LMNA MRPL17 CKLF KRAS PSMB2 CNPY2 SRSF3 MZT2A HMGN3 EEIG1 HSPD1 PTPN7 CD47 CIAO2A SF3B5 NBAS JPT1 COX6A1 APOBEC3G COXFA4 UBE2N PTTG1 SRGN DCTPP1 PCLAF CHCHD5 GPR171 NR4A1 ACADVL HMGN2 NDUFA7 PSMA2 CYBA NDUFV2 C1QBP TMEM256 TIMP1 ATP6V0C CYB5A TIMM10 TRAPPC5 C1D GNB2 AIP AP1S2 HMGN4 VPS29 SEPTIN7 FKBP1A LAPTM5 POLR1H ANXA2 DNPH1 MEAF6 HSBP1 PRR13 C19orf25 BRK1 CD69 ARLN ATP5MG PSMB3 NKG7 GADD45B DPM2 DAZAP2 RGS16 BABAM2 ETS2 PSMB6 PIN1 DEK SNU13 ZMPSTE24 BTG2 EIF4E MMADHC IL2RG TXN EIF4A3 LSM8 NDUFC2 PHLDA1 COX16 SRSF9 BATF TIGIT CST3 NUDT5 RNASEK CARD16 EVI2A MICOS13 MAGOH ATP5MC1 CD70 UQCR10 NIFK DYNLRB1 GPX4 HLA-DRB1 NSMCE1 CTSC RAC2 TOB1 BCAP31 CAPN2 PSMA1 LAMTOR4 PSMA6 CIB1 CBX3 CSRNP1 PGLS SLC25A3 HINT1 NFKBIA PDCD2 LSM7 ARL5A PRELID1 CRELD2 NHP2 ITM2B RNH1 MTCH1 UBB TLE5 PIM3 KDELR1 SDC4 ZFP36 GZMB LAIR2 GNG10 PPIB TNFSF14 BLOC1S1 FXYD5 GADD45GIP1 AHNAK MCUB MT2A PFN1 MTCH2 JKAMP ENTPD1 TNFAIP3 PSMC3 PRMT1 FAM50A DUSP2 UBE2G1 HMGN1 SYPL1 SOCS1 RCN2 VAMP8 EGLN3 SPPL2A STMP1 ELOC NME1 LY96 NAP1L1 TRMT112 FLNA HSPA1B PRDX3 ENY2 MIIP EIF3M NOP10 HMGA1 NSD3 GLOD4

Column: 41467_2024_46540_MOESM10_ESM.xlsx-Sheet1-gene_1
Genes (195): TPM3 H2AZ2 CYBA NUCLEOLIN PDCD2 JUND EBPL IL2RG GLUD1 XBP1 NKG7 SOCS1 IER2 HSPD1 TESC AP1S2 PDCD4 COX5A FTL CALR STAT3 METTL9 CDCA7 MBNL1 SF3B1 KLRK1 CCR10 GNAS PTMS RUNX3 YWHAZ CD8B ZYX STAT1 DCAF7 PDE3B MSN HSPA1A GNB2 THRAP3 TSC22D3 NDUFS5 PHLDA1 MRPL41 NFKBIA PKM API5 BZW1 PSIP1 DUSP2 TRAPPC5 BCL3 SUN2 AZIN1 XRCC5 CDC42 GUK1 CD4 FDX1 CSDE1 CD70 UBC KRT7 MZT2A EGLN3 PRELID1 CAPZA1 IL9R HSP90B1 MZT2B HNRNPU DDB1 DPP7 CCR6 TMEM123 PFN1 IL32 ANXA11 DNAJC1 CTSW EIF3F GNLY RAC1 ZFP36L2 NOP53 SSU72 ACTR2 SYTL3 HSP90AA1 CD7 CCDC85B AHR PNRC1 XRN2 YWHAH ZNF683 PPM1M YBX1 TLE5 ATP5F1D SDF2L1 PNPLA2 FTH1 DNAJB1 VCP GADD45GIP1 ARF5 ZFAND5 LCP1 TMEM160 KPNB1 MYH9 TNFRSF18 SLC2A3 HSPA1B SEPTIN10 CD8A HERPUD1 HLA-B TSHZ2 PRXL2C EXOSC10 CLEC2B TGFB1 KLRC4 SURF1 TRIR PLAAT3 CCT6A RAB5IF SERPINB5 UTRN MPST NICOL1 COTL1 STUB1 GZMA CCT8 FAAP20 BTG1 SRSF9 HSP90AB1 RNF187 LIME1 CD69 CST7 C12orf75 CLTB SERP1 HPGD HSPA8 CCND3 NENF PCBP1 TUBB RGCC MAP1LC3B FMNL1 RELB CXCR4 EIF4G2 NT5C KIF3A CD96 AGPAT2 SBSN EGR1 AREG PIM3 IL13 HLA-DRB5 DUSP1 SLC1A4 PTPRCAP SRSF2 HNRNPA2B1 IL22 BLM SMC1A SNX9 NDFIP1 RCBTB2 CHST11 CCT5 CLDND1 SEPTIN7 CTNNA1 MAP4 TTC39C UQCRFS1 TCP1 CANX CMTM3 ATP6V0C RSRP1

Column: 41467_2024_46540_MOESM10_ESM.xlsx-Sheet1-gene_2
Genes (245): DNPH1 DDX3X CD8A TMEM123 DDX5 CD4 WDR54 CCDC124 ATP5MC2 PFKFB3 MRPL36 KLF6 BTG2 SAMSN1 EMP3 C12orf75 ERH UBC EIF4G2 ZNF683 HERPUD1 SUMO1 SLC4A7 KRT7 SIT1 PRF1 IL26 RHBDD2 TPM4 LCP1 NDUFB4 JUP POLR2G HNRNPU P4HB PSMA7 SERPINB5 PRDX1 DDT TXN MYH9 ITM2A IQGAP1 CCDC107 HMGB1 MTA2 TIGIT PDE3B LITAF IL22 ACTN4 CANX TMEM50A SBSN TBCA PPM1G ALOX5AP POLR2K SLC16A7 SOD1 PRELID1 TMSB4X KLRK1 CD70 NDUFS5 HSP90B1 UQCR10 S100A11 STAT3 CYBA OCIAD1 CCR6 CST7 RILPL2 HLA-B LAMTOR4 RBX1 PFN1 HSP90AB1 TRIR FLNA CALM2 BRK1 CCSER2 H2AZ1 HPGD H3-3A SUMO2 FTL ITM2B FYN LAMTOR5 RPA3 MYL6 KLRC4 ATP5PD JUNB SLC2A3 BTG1 SMC1A NOP53 EAPP CORO1B HLA-DQB1 SERF2 WDR83OS ATP5MK AHI1 IL13 NCOR2 LSM8 CSF2 IFITM2 TIMP1 PDIA3 MBP GZMB CSTA CD2 NDUFS8 BAX ITK ANP32B TNFSF14 HINT1 RCBTB2 EIF3E PSMD7 SCAND1 ATP6V1G1 CSRNP1 GPR171 NUCLEOLIN SPSB3 ID2 VCP CD3D CALR CD82 PSMA2 CARD16 NFKBIA COX4I1 PHPT1 PNRC1 SRGN ISG20 CAPG ADAM19 PFDN5 NDUFA11 GLIPR1 BRD2 MYADM UQCRH SRP14 PDLIM4 GABARAP GNLY PDCD4 KLRB1 POLR2A TRAPPC1 ATP5MC3 COX8A CD63 SUB1 CD3E GAPDH PTMS APP CAPRIN1 MCL1 AREG ENTPD1 ZNHIT1 LRRFIP1 HSPA1B EEF2 SF3B1 SEC11A UTRN BBLN HSPA8 BATF FIS1 PDCD1 DYNLRB1 LAIR2 TMEM120A S100A10 MT2A CDKN1B LAPTM5 POMP LIME1 CD8B CKLF CD9 SEPTIN10 EDF1 BLOC1S1 HLA-DRB5 NDUFC2 MTLN SH3BGRL3 GNG5 DAD1 AHR DGUOK AIP HSPA1A MIIP FABP5 LGALS1 ATP5MG APOBEC3G CRIP2 SPRR1B JAK1 CTSW HNRNPA2B1 FOSB GMFG NR3C1 EIF5A CALML5 BTF3 FKBP1A GZMA TIPARP ARCN1 NKG7 CALML3 VAMP8 AHNAK RESF1 ACTR2 SUPT4H1 MBNL1 MSN DSTN PSMA1 CD7 GLG1

Column: 41467_2024_46540_MOESM11_ESM.xlsx-Sheet1-gene
Genes (744): HLA-DRB5 LUM COL6A2 SELENBP1 STARD9 PACSIN2 RGCC SEMA3C HIF3A FSTL1 PER1 GLUL RBMS3 ATRAID FLOT1 SH3BP5 CIRBP MITF NPDC1 DIPK2B CLIC4 SEC62 CYYR1 CAV2 GABARAP GALNT16 ARL6IP1 LEPR S100A13 PCOLCE FHL1 IFITM1 PLOD3 PRPF6 GIMAP7 MCTP1 CYBRD1 CD320 HSPB2 BBX NOSTRIN APLP2 RERE FEZ1 LAMB2 SOX4 NDRG2 CES1 FKBP7 SCARB2 ACKR4 TSC22D3 JAK1 SBDS RNF13 IGFBP5 GNG11 SELE ADGRL4 SCARB1 HOXB7 TIMP3 PDLIM2 IFI44L N4BP2L2 FAM180B PRELP CD151 SDCBP CAV1 NUPR1 GIMAP4 SOX18 PFDN5 ARL6IP5 MYLK FABP4 C12orf57 TSC22D1 MEF2C CEP112 WSB1 HSPG2 RTL8C PMP22 NFIA SMAD1 AFAP1L1 OLFML3 FBLN5 NRN1 PDGFRB NR1D1 GNS CDH5 HEXA ITGA6 SSPN IGFBP6 RCN1 OSBPL1A MAP1LC3A FBLN2 ENPP2 SNORC TMEM9 GPX8 CYB561A3 PCSK2 ANXA11 RGS16 HBB CCDC85B PTK2 EPS8 AKAP12 MXRA5 HOXC10 EMP1 ANG RERGL CDKN1C INSIG1 DCN TTC3 SPON2 SLC25A4 GGT5 EMCN HLA-DMA PDGFD CNRIP1 PMEL ADH5 JMJD1C MRC2 HSD17B11 KRT18 VPS13C CD55 EPS15 PLP1 IGF2 AKR1C2 LUC7L3 PPP1R1B SLC24A5 ADH1B COL1A1 NOVA1 TCN2 ZFP36L2 STXBP6 GABARAPL2 CCL5 PREX2 MYCT1 HLA-C CCDC50 SCARA5 LAMC1 ABI3BP CYSTM1 FXYD5 PDGFRA COL3A1 PID1 BCAM NRP1 MGST3 TSPAN8 TIE1 ZBTB20 TNXB SPARCL1 DBN1 TAF7 LYST LTBP4 CSRP2 A4GALT CCND3 SUN1 EDN1 LIFR AKR1C3 LAPTM4A GAS7 EPB41L2 F10 TMEM59 MSRB3 AHNAK CRACR2B OS9 MARCKSL1 IGFBP4 KDELR1 ADIRF IL33 TNS1 TM4SF18 PTPRB HMGN3 C3 PHF14 ICAM2 RNASE4 CDKN1A ECM2 PPFIBP1 SASH1 TM4SF1 SECISBP2L PCBP2 MLANA ITGBL1 PSIP1 PTPRM A2M SLIT3 S100A1 GALNT15 BSG TGFBR3 BCAP29 SMIM19 COL16A1 PRRX1 TIMP2 KRTCAP2 HCFC1R1 MGP AKR1C1 SESTD1 C1QTNF3 MYL9 PROX1 TRIOBP BCL2A1 ANGPT2 IL6ST MMP11 NR2F2 LY6E PDIA5 GPM6B ZNF22 ITGA5 CSRNP1 CTSK QPCT TMEM109 LOX CRYL1 OSBPL9 UCHL1 MATN4 RABAC1 C1QTNF7 PLAC9 CCN2 GSTM5 CD81 APP EID1 PEBP1 ANKRD37 MFGE8 ATXN7L3B GSN SYNE1 CAPN2 NUDT4 DAD1 FAM13C TMT1A MATN2 RAMP2 CCN5 CHRDL1 SVEP1 MAP1A SEC14L1 KCTD12 SEPTIN4 SERINC1 BGN C1S CERCAM SPTAN1 GUSB CSRP1 ADD1 HEBP1 ZNF521 FLT4 TOMM7 TNS2 KLF4 ISLR NEDD9 KMT2E HLA-A COL5A1 ENG PCSK1N RHOJ LAMA2 HYAL2 DNAJB4 MAGED2 AQP1 ITGB1 RAPGEF3 PROS1 FCGRT DHRS7 GFRA1 IFIT3 CRYAB ITGB1BP1 OSR1 LEPROT EPHX1 ABCC9 MPHOSPH8 PARVA SERTAD1 EGFL7 IFI6 PDLIM3 CRIP2 CD46 ZFYVE21 ACKR1 MMP14 DLC1 EBF1 TXNIP FMN1 PXN SEPTIN7 SELENOK OMD ASPH CDC42EP3 RARRES2 WFS1 CLEC3B S1PR1 ITIH5 PLXND1 GIMAP5 EHD2 GEM NPC2 SGCE FKBP10 EFEMP2 PECAM1 CALD1 PSAP NUCB1 C1R FBLN1 ARL2 SNCA CCPG1 SELENOM HLA-B LRPAP1 PRG4 PHLDA1 FERMT2 TMBIM4 RBPMS SEPTIN10 CD34 NET1 ANGPTL2 VASN HTRA1 TMEM204 LBH XCL2 SEMA3B IGFBP7 TFAP2B AEBP1 CALCRL SMOC2 DCD LRRC32 PRSS23 PTMS FOXP1 CAVIN1 TBX1 FXYD6 ADD3 GAS6 SELENOP ERG CD248 ABCA8 LAMP1 HP1BP3 MFAP2 TACC1 LHFPL6 PTN RBP7 SORBS3 RBFOX2 SORBS2 FAM114A1 MDK CCL14 TMEM43 CADM3 GSTM2 ARL4A FXYD1 HRCT1 FRZB IL6 XG TMEM98 IGSF10 LMCD1 GLA DEPP1 MFAP5 CAPN3 MEGF6 SRSF5 CD302 NT5E AAMDC PRDX4 SFRP2 OSR2 COL12A1 MMRN2 APOD TSPAN4 ZEB2 TSPAN7 GPNMB ECM1 COL14A1 THRA REXO2 HOXA10 LYVE1 BACE2 CTSF ICAM1 GIMAP1 AIF1L ADAM33 TAGLN ROBO4 NTAN1 KLF2 NUCB2 ACTN1 CTSH PDGFRL SGCA RCAN1 RCN3 CTNNA1 KIT TPM2 LMO2 ERLEC1 PDIA3 RNF130 CPE GIMAP6 PLVAP CCL4L2 PDK4 SOCS2 FTL ELK3 NID1 TFF3 LIMS1 ISYNA1 VAT1 TUBA1A FGFBP2 RELN ADGRA2 HEXB IL11RA PRCP NUMA1 SMDT1 TPM1 NR4A2 GABARAPL1 ZNF331 ARHGAP29 NKTR CFD ERICH1 ITM2B THBS2 EEA1 GIMAP8 GLG1 SOD3 CP DPYSL2 CLDN11 XCL1 SERPINF1 COL1A2 TLE1 SERPING1 CRIM1 TGFB1I1 VAMP5 PDE2A ITM2A JAM2 MAGED1 GNAI2 PDCD4 SOD1 G0S2 SEMA6A KRT19 CRABP1 NDFIP1 EFEMP1 GPRC5B MAP1B DPYSL3 MMP2 CXCL12 PAM PODN PODXL FBXO7 ZRANB2 CCL4 TYRP1 CD59 UROD PLAAT3 MMRN1 RNF144A SNCG TCF7L2 BST2 MYH10 SAT2 REV3L MGLL LRRN4CL MYH11 PGM5 IGFBP2 TLN1 ANXA5 DDAH2 ANKRD12 HERPUD1 CILP SRP14 RECK CPQ KLHDC2 KDR ANGPTL1 CLU TYR LRRFIP1 ZNF385D PJA2 OLFM1 GPX4 SERPINH1 TCF25 DDIT3 DOCK9 VIM FN1 ELANE CLEC14A SLC25A36 FRY AOC3 WIF1 AR SEMA3D PTGIS SELENOW SLC2A3 TCF4 NRP2 UBE2B UTRN AP1S2 PPIC RHOC ADAMTS1 PIGT GSTM3 VSIR FZD4 KLF9 GPR146 CYB5R3 DNAJA1 PCOLCE2 DCLK1 TMEM205 SH3BGRL2 ESAM MGAT1 EDNRB FKBP9 ECSCR OLFML1 CTHRC1 HLA-E TGFBR2 RNPC3 DKK3 PLPP1 VAMP2 C1orf198 PLPP3 ID3 CTSL TFDP2 MAP1LC3B LIMS2 DNAJC3 LDB2 FBN1 DPP4 WASL MORF4L1 SPTBN1 ITGB4 CFH PTTG1IP TFPI THSD7A TSPAN3 CCDC80 MAMDC2 GPX3 MTUS1 LSAMP MUSTN1 PLD3 IRF1 STX7 PALM2AKAP2 ASAH1 AGTR1 PKHD1L1 TJP1 PLSCR4 ENDOD1 MXRA8 ADAM10 LRP1 CALCOCO2 ARGLU1 PTGFR TMEM219 SON PNPLA2 DKK2 SWAP70 GNAS ELN CD63 CLDN5 FTH1 OGN NBL1 FIBIN MCOLN3 BCAN MFAP4 YPEL2 ADCY4 FGFR1 TMOD1 CNN3 SLC29A1 TMEM47 CAVIN2 SPARC ADM5 CNTNAP3B TCEAL3 CPZ FGL2 GINM1 HERC2 COX7A1 PNISR DCT ZFAND5 CDH13 SIGIRR FMOD CRTAP LGALS3 ZBTB16 ECE1 FUCA2 EIF5 MCRIP1 BNIP3L S100A6 GYPC CD99 STOM LAMA4 RAMP3 CCL21 WASF2 VWF UACA TIMP1 CLIC2 VCAN MRTFB INPP4B PI16 PIK3R1 CCL2

Column: 41467_2024_46540_MOESM11_ESM.xlsx-Sheet1-gene_1
Genes (272): ABRACL LTF TUBA4A UBB CISD1 SPINT2 SPCS2 ARPC5 SH3BGRL3 HINT1 BANF1 HSPE1 NOP16 HIGD1A EIF4A1 HMGN2 KRT5 COX6B1 EMP2 TOMM22 ADK DMKN SNRPD1 PRSS3 NOP10 MMP12 S100A11 DSG3 TRMT112 ASS1 CCL1 FXYD3 PSME2 PHPT1 NDFIP2 PSMB6 FAM162A CCL17 COX7A2L KRT15 PDZK1IP1 LCE3D FBXW7 RAB13 POSTN CCL18 H2AZ1 TIMM13 MGST3 ENY2 VSNL1 PLP2 MT1G HSP90AA1 TNC PSMA1 TXN SERPINB3 FKBP1A SEC61B LUM ACTG1 MRPL20 HNRNPF CFL1 LGALS3 POLR2K VPS29 MAF UBE2N MDH1 UBA52 PSMA3 SNRPG DUOXA1 COXFA4L2 ATP6V0E1 CAPNS2 KRT14 ATP5PB COX7A2 PSMA4 CXADR ARPC4 IFI27 SRSF3 TBCA LY6D NHP2 KLF5 NDUFA12 TP63 PSMB1 ATP5MC1 NDUFS5 MRPS21 CNIH1 SUMO1 TUBB4B COX6A1 ESD RNASEK SPTSSA SYPL1 TAX1BP3 CSTB OSTC TAGLN ATP6V1F S100A16 GFUS CLEC2B CD9 POMP MT1E KRT16 DYNLL1 COX7B GSTP1 KRT6A S100A14 TOMM6 PRXL2A DAPL1 UBE2L3 SSBP1 CAV1 ATP5F1C LAMTOR5 SRP9 CCL26 SKP1 AQP3 YWHAZ SNU13 HSPA1A KRT6C TOMM5 LGALS7B SERPINB5 IL18 HSPH1 ERH AP2S1 COX8A PSMA6 IFITM2 CA2 WDR83OS IFI30 BTF3 CENPP ACTA2 BCL11A RNF7 LSM5 NME1 TNFSF10 EIF6 SCGB2A2 ATP5MF LDHA SFN LURAP1L SLC38A2 HSP90AB1 ZNG1A NIFK LSM7 NDUFB9 SNRPD3 UQCRH ATP5MC2 EIF3M NDUFC2 ASPN CIAO2B B2M ANXA8L1 CCT2 SERF2 CD1A SLC25A5 CAPG RBM8A HSBP1 NEDD8 CCL27 RAB11A PKM MICOS10 TPI1 SUMO2 MGST2 SNRPE LAPTM4A CAPZA2 RAN HSPA1B EIF3K JPT1 CYB5R1 RSL24D1 NUCKS1 EEF1D ATP5PF ENO1 SELENOW ANGPTL4 EIF3E IFITM3 RAB18 MYL12B TXNDC17 MAGOH PPIA PRDX1 HMGB1 ANXA8 ATP6V1G1 HSPA6 HOPX S100B COL17A1 TRIM29 TNFRSF6B MRPS6 COL6A6 UBR4 PA2G4 COX4I1 TMEM45A CTSC VAV3 TMEM50A MRPL27 SEC61G NDUFA11 H3-3B DSC3 COXFA4L3 SERPINB13 PSMA2 DST ATP5MC3 RBX1 DSG1 STMN1 POLR2F TUBA1C COA3 HSPD1 SF3B6 COL6A5 CALM2 ANAPC11 S100A2 CAPZA1 PSMB3 EIF4E VAMP8 SUB1 CD59 CNIH4 CDC42 SAP18 LAMTOR4 SERPINB4 MTCH2 MYL6 DNAJB1 SF3B5

Column: 41467_2024_46540_MOESM11_ESM.xlsx-Sheet1-gene_2
Genes (208): COL6A6 SOD3 PRELID1 ZYX ZFAND5 METTL9 C1QBP CKB PPP1R14A PLAC9 MCUR1 KTN1 ARHGDIB PHLDA1 LRRFIP1 ISLR XBP1 ATP5F1D PTPRCAP TYMP LGMN APOE HCST C1QB SFRP1 COL6A1 IGFBP4 CTSF ITM2B CXCL3 MYL9 COX5A ADIRF ATP6V0C CRIP1 GAS6 RNASE1 NFKBIA GPC3 PLA2G2A KLF3 PGLS TMEM160 RGCC MMP24OS MAP1LC3B ATF3 KDELR2 TLE5 CST3 NENF EGR1 C15orf61 CRTAP COL6A5 NT5C CXCL2 CCDC85B CHCHD10 PNPLA2 DPP7 GSN GNLY TWIST2 CYC1 YWHAH PFN1 RGS1 JUNB COL6A2 CAVIN3 CEBPB DUSP2 ACTA2 SQSTM1 APOC1 UQCRFS1 FOSB CLTB FKBP8 HLA-DRB5 MZT2A MAFF NDUFAF8 CD3E NPDC1 MYH11 NOP53 CSRNP1 MZT2B SRSF9 FLNA MFGE8 TACSTD2 TNFAIP3 CCL13 KRT6C RELB SERPINB2 COL18A1 FAAP20 YBX1 SNX9 SRPX GNB2 CCN1 PRSS23 CORO1A LAMP1 MRPL41 IFNGR2 LIME1 MGP RHOB APOD FAM174C MTCH1 IGFBP7 BTG1 LMNA PLPP3 PTMS AKR7A2 MARCKSL1 COTL1 CXCR4 TPM2 BAG1 STUB1 DPT SOCS1 NDFIP1 CYBA SELENOM ANP32B AREG C1QA HMGN1 ZFP36L2 PHLDA2 DUSP1 NME4 KLF4 GUK1 MXRA8 HSPB6 C1QC HTRA3 CFD C1R SOCS3 RAB5IF PNRC1 GADD45GIP1 CEBPD CILP TNC H2AZ2 FTH1 SLIT3 RNASET2 CD69 NAPRT SNX3 CD7 IRF1 IER3 HTRA1 NFKBIZ EBPL CD52 LGALS7 RNF187 ITPKC RANBP1 TSC22D3 MUSTN1 SERP1 NR4A1 IGFBP6 YBX3 IGFBP5 TIMP3 FBLN1 CCL18 CD81 C12orf75 CXCL14 TRAPPC5 NICOL1 CXCL1 PIM3 GNAS KLF2 GRINA ANXA11 CXCL12 EIF4A3 SFRP2 JUND RAC1 GSTM1 GLUD1 ZFP36 CD248 TRIR FTL THY1

Column: 41467_2024_46540_MOESM11_ESM.xlsx-Sheet1-gene_3
Genes (136): RBM17 ACAP2 SPRR1B CST3 S100A7 KRT17 BTG2 GOLGA4 ARL5A FOSL1 CD24 IVL PDIA3 TRAP1 DSP IL22 IL13 TNFAIP3 FABP5 KRT10 EIF4G1 KLK10 KRT1 PFN1 LCP1 NFKBIA BIRC3 SPINK5 JCHAIN NDUFAF8 CCDC80 SBSN PRELID1 RGS1 H1-4 LYPD3 S100A8 EIF4A3 CD55 SLC2A3 BTG3 MUCL1 PKP3 MYH9 ZFP36 JUP CALML3 CXCL12 CAST CNFN GTF3A SPRR2A SFRP2 S100A7A ALDH3A1 VCP RNF149 CCL19 CD83 NCCRP1 DPT DSC3 FTH1 DDX5 STK17B LAMP3 TRAPPC5 COX5A EGR1 CALR HNRNPU EZR SLURP1 FKBP4 DSC1 FILIP1L ATP5F1D ALDH2 HMGA1 IL1B S100A9 KLK8 APP H2AC13 ITM2B KRT6B H4C3 SERPINB5 DEK HSPA8 HMGN1 SOD2 PPM1G ANP32B PGLS SLURP2 TMEM123 GJB2 CALML5 PI3 C3 LOC102723407 EIF5A GADD45GIP1 STAT3 KRTDAP TACSTD2 SPRR2E CD69 EEF2 SELENOP NFE2L2 P4HB KRT2 CYC1 TUBB2A ANGPTL1 KLK11 SAMSN1 NFKBIZ C1QBP CD47 FGFBP1 ELOVL4 CSTA AHNAK CASP14 CLCA2 GJA1 KLF3 DEFB4A LRRFIP2 ATF3 UQCRFS1 GPR15LG LYZ

Column: 41467_2024_46540_MOESM14_ESM.xlsx-Figure_S1-Unnamed_1
Genes (11): IL22 IL10 IL17F IL5 IL9 IFNG IL26 IL31 IL13 IL4 IL17A
